Paper: PMC8298989
Gene lists read by software from the paper's tables and supplementary files (Rummagene). Names were converted to human gene symbols, whatever the organism studied; row order is not kept.

Column: Supplementary_Data2.xlsx-C0740457-Unnamed_2
Caption: downstream regulatory transcription factors of MALAT1 in KIRC and KIRP through the lncMAP database (**Table SII**)  Supporting Data
Genes (586): IFI27, PPARG, PCNA, GATA5, CHP1, MYCL, SEA, CCND1, PDCD1, LARP6, ACYP2, AVP, AMACR, GLO1, SIRT3, KRIT1, CD44, SELENBP1, CTAG1A, XPO1, CXCR3, PDK1, SUPT20H, NMU, AP5M1, DDT, IFNA13, SLC16A1, PKD1, CIB1, CYP1A1, CDK5RAP3, BCL2L12, PLAC8, PGRMC1, SGK2, CDK2, VMP1, CD276, S100B, SART1, RANBP1, MDM2, ZNF99, ZNRD2, NF2, BRAP, TRPM8, FN1, CACYBP, CCNG2, ALOX5, TGM2, GDE1, GIPC1, PDCD1LG2, GSTM1, PBRM1, RAB27B, CASP5, CALCA, CCR4, KIF11, NUCB2, G6PD, PCLAF, FOLH1, AXL, NHERF1, TNF, SKP2, CALM1, NDRG2, RCN1, GDF9, ZFX, HAMP, ADAM9, CABIN1, APOA1, FH, CHMP2B, BBS2, MITF, RHOV, E2F1, IFNG, CYP11B1, IDH1, BTG2, UNC5C, DHRS2, PER1, BCOR, GAS6, LEP, PAK4, TESC, ATP7B, ICAM1, EPB41L5, MAPK1, RUNX1, IL6, DMRT1, ITGB2, TRPC4, KLHDC8B, EIF4EBP1, IL10, CCL2, ROR1, SPHK1, MOK, HNF4A, CHEK2, IL2, AURKA, FIGNL1, THOP1, SEMA3B, SORD, PLA2R1, STAT3, TCHP, CD28, KDM3A, SFRP2, FEZ1, PAK1, HSPA14, ESCO2, GJB1, MCPH1, GPBAR1, QKI, ATP1B1, REN, AFP, TFE3, HSP90AA1, MAPK8, COL1A1, PAX2, ABCB6, ATP12A, SACK1H, HNRNPA1, CBFA2T2, UHRF1, C4orf46, SLC12A9, TWIST2, ACR, HMOX1, DKK2, CORO1C, WT1, RASSF5, SNAI1, RPL17, MME, PYCARD, NDUFA13, PTTG1, CALM3, ABCB1, CSF2, POSTN, GABARAPL1, TFEB, TGFB1, CXCL16, MLANA, KANK1, IGF1R, KLF6, PTHLH, C1orf52, MAP1LC3C, GPX1, MTA2, RAP1GAP, MELK, MYBBP1A, EGR1, L1CAM, CAV1, ME1, ADORA2A, KHDRBS1, CTSB, DERL3, RPL17-C18orf32, PROS1, IL2RA, CAMKMT, RALBP1, CRY2, PANX2, AKT1S1, TCF21, PKM, KYAT1, ING4, RELA, CASP1, SLC22A3, MET, PRDX1, TYMS, THRB, RORA, LDHA, TMEM45A, TNFRSF9, NPEPPS, MAP2K1, CLU, ZNF154, SPP1, BRCA1, UGT2B7, PRDX5, SOSTDC1, TNFRSF6B, SFRP1, IL18, VHL, MC2R, VCAN, ACO2, AGTR1, GTF2H1, SRSF1, HSPD1, IFNA1, FSD1, LRRC4, PRKCA, KEAP1, FOXM1, SERPINA1, BRCA2, NR1D2, CRH, DCTN6, HLTF, ROCK1, ELF5, ERCC6L, CYP17A1, TPT1, RCHY1, HPGDS, SFPQ, AMOT, ERCC4, ROBO1, FNDC5, ANXA2, CAV2, ADIPOR1, SLC5A5, CTAG1B, GSTT1, SDS, COL18A1, SARDH, SGK1, NLRP3, HRAS, VEGFA, TRIP11, FNIP2, F12, PSMA5, MTOR, EGFR, ARHGEF7, SLC16A4, BAP1, CASP3, PPM1D, DKK1, NR1I2, PIK3CB, TP53, PIK3R1, APAF1, NPRL2, GRPR, CBLL2, MSH2, TTYH2, PROM1, USH1C, SYT1, AGER, XRCC1, LZTS1, DBP, GRP, KIR3DL1, STXBP4, CLOCK, KLF8, NT5E, TIMM8A, ST6GALNAC6, CHRDL1, CXCL12, IL4, MMP2, ZEB2, SLC16A3, OGG1, SOD2, TP73, RPS15A, NDRG1, NOD2, IL13, AR, CRP, SMARCA1, SYVN1, TBCK, AMER1, CDK5, FLT1, AHR, ESM1, HIF1A, ZC3H12A, RASSF1, JADE1, RADIL, LATS1, PLIN3, TOP3B, SFRP5, ATP4A, NPAS2, PPP1R12C, SPINK1, IGFBP7, CTNNB1, TPH1, RNF139, MKS1, TMED7, TMED7-TICAM2, FLCN, CREB3L4, ABCG2, UBE2T, REG1A, RHEB, GRHL2, MCAM, IL37, DDR1, SLC3A2, LGALS3, CXCL13, NANOG, CD24, SMUG1, EPHA3, KDR, CA9, CDH6, SF3B3, PDCD4, OSGIN1, CDKN1A, S100A8, CTLA4, TSC2, SQSTM1, HSF1, MRC1, ATG16L2, EPHB2, ABCC2, PHLDA1, TMEM97, GABPB1, ACKR3, CDR2, GORASP1, TICAM2, MT-CO2, DAPK1, SLC11A2, HRC, TGFA, PAX8, MICA, CASP8, CUL1, ARHGAP24, CREB1, KDM6A, CD74, IL16, DCTN4, PLAG1, EPO, ABO, F11R, CDKN2A, PRODH, CRHBP, PTK2B, GRN, CRTC1, SYK, CEACAM5, TNFSF10, RBX1, ALDH9A1, HAVCR2, CXCL8, DNM3, CEACAM7, STARD13, RETN, ZBTB7C, TMEM132D, CXCR4, NLRP1, B2M, PSG2, PYCR1, FHIT, PPP1R2C, BRAF, CD40LG, COMT, BCL2, PSMD9, RAF1, MARCKS, SLC12A3, ZAR1, DEFB1, TMEM106A, RUNX3, PLIN2, SETD2, MBD2, GLS, PTPRU, CDKN1B, CDC42, KLF4, TRAP1, CRYZ, BTG1, GABPA, CIAPIN1, NUP62, ADAM17, EGLN2, KRAS, PON1, TBC1D9, KDM6B, PDX1, EPAS1, GLRX3, PIK3CG, EZH2, SDHB, COPS3, MAML1, MYC, KLLN, ARID1A, ACTB, DKK3, HGF, KL, SCUBE1, AKT1, FASN, CCND2, PIK3CA, IL7, STAT5B, PDHX, RGN, CCHCR1, ELOC, SPOP, MMP9, ACE, MYB, IGFBP3, NGFR, HAVCR1, ANXA5, CYP11B2, TSC1, TCF4, FRK, ANGPTL4, NAT2, NR5A1, KDM5C, CDCP1, DLEC1, APH1A, MUC16, PPP1R13B, PRKN, NAMPT, SLC25A3, APOH, ISG20, FRZB, MMP16, INSRR, NME1, EPCAM, PSAT1, ALB, SLC2A1, PIK3CD, CEACAM3, RUNX2, CDKN2B, DLL4, ATP1A1, IL15, VDR, KLK3, DCLK1, ERBB2, SHBG, PDGFRB, VIM, NFE2L2, TBK1, DIO1, COPS5, SRSF2, MMP1, MAPK13, FSD1L, TMIGD1, MAPK3, MUL1, SNCA, WIF1, PIK3R2, NSD2, KISS1, S100A1, WNK1, CYP3A4, PTEN, ADAM10, FNIP1, IL32, TIMP3, STAT5A, CYP1B1, CD274, COPS8, CALM2, PIN1, KIT, ODC1, CHL1, SPATA2, SDHD, TIMP2, CTSK, PINX1, GATA3, PPARGC1A, PTGS2, FBXW7

Column: or-46-03-8138.nxml--Symbol
Caption: chip were further studied, where TFCP2L1 was regarded as the most notably downregulated gene (**Table II**)  Differential expression of candidate genes in the chip GSE16441TFCP2L1ESRRBPLAG1KLF5TP63
Genes (5): TFCP2L1, ESRRB, TP63, PLAG1, KLF5

Column: Supplementary_Data3.xlsx-KIRC-Unnamed_2; Supplementary_Data3.xlsx-KIRC-Unnamed_3
Caption: chosen. Subsequently, the genes relevant to RCC were retrieved through the DisGeNET database (https://www.disgenet.org/) (**Table SIII**)  Supporting Data
Genes (15): BRF1, HNF4A, BCL3, BATF, SIRT6, REST, USF1, POU2F2, JUND, TAF1, AR, TFAP2C, ESRRA, FOSL2, ETS1

Column: Supplementary_Data3.xlsx-KIRC-Unnamed_4
Caption: chosen. Subsequently, the genes relevant to RCC were retrieved through the DisGeNET database (https://www.disgenet.org/) (**Table SIII**)  Supporting Data
Genes (137): MSH4, TSNARE1, ANO8, NFATC4, RASGRP2, ZNF337, NPFF, PAN2, PTAFR, TCERG1, CCDC191, SHC2, ZSCAN9, THBS3, GNRH1, TRMT13, MATCAP1, WDR90, CCDC57, PRRT2, LAMA5, SRRM2, MAP3K12, ING5, CSAD, IL11RA, ZSWIM8, ATP6V1C2, KCNK7, LTO1, PTBP2, ZNF224, ACIN1, DMTF1, CROCC, ANKZF1, TNK2, REXO1, ZNF682, TRIM45, RAD52, CCDC116, ZRANB2, PRDM15, CDK5RAP3, PHYKPL, MAN2C1, MAPK8IP3, THOC1, AKAP8, ATM, PLA2G6, FAM193B, LUC7L3, TSNAXIP1, FRS3, PLXNB1, ZNF248, ZNF26, NSUN6, ZNF276, ANKRD24, RABL2A, TAF1C, NASP, ZNF589, DOT1L, RSRP1, WDR59, TMED7-TICAM2, REC8, SFI1, STX16, NKTR, GPCPD1, CEP135, MRNIP, ARHGAP4, AQP7, FHIP2B, SETD1B, SPAG8, ZNF789, LMBR1L, IGHMBP2, OGT, ZNF236, SPAG17, ZNF335, PLXDC1, IFFO1, CACNB1, PPP1R12C, TNRC6A, DPP4, NICN1, KMT2B, DDX51, TRAF5, TOP3B, ANKRD10, SLC9A5, TFAP2E, MOK, CAPN3, ZNF841, CENPT, NISCH, RBM5, MYL5, CLDN15, PJVK, ATAD2B, DNMT3B, REM2, RNF207, ZNF69, ZBTB40, SZT2, D2HGDH, VPS13A, APBB3, TTC21A, PIDD1, PLEKHG2, UCP3, TIA1, NRN1L, NADSYN1, POGZ, SRSF11, ROBO3, PNISR, MZF1, UVSSA, MSANTD2, UBXN11

Column: Supplementary_Data3.xlsx-KIRC-Unnamed_5
Caption: chosen. Subsequently, the genes relevant to RCC were retrieved through the DisGeNET database (https://www.disgenet.org/) (**Table SIII**)  Supporting Data
Genes (139): PNISR, RASGRP2, IGHMBP2, MAPK8IP3, WDR90, MATCAP1, GPCPD1, NASP, ANKZF1, DMTF1, IFFO1, MAP3K12, ATM, CROCC, TOP3B, SFI1, SPAG17, SRRM2, WDR59, ZNF335, ATP6V1C2, AQP7, ZNF69, AKAP8, TSNAXIP1, PIDD1, SZT2, NICN1, REC8, PRRT2, SLC9A5, PLA2G6, ING5, SPAG8, TRMT13, ZNF26, THBS3, POGZ, ANKRD24, NSUN6, KMT2B, PJVK, NFATC4, RNF207, ZRANB2, REXO1, UBXN11, ZNF789, PHYKPL, ZNF589, ZNF224, ROBO3, RAD52, RSRP1, TRAF5, TFAP2E, ZNF337, TNRC6A, MSH4, CCDC191, MYL5, ZSWIM8, NADSYN1, APBB3, ZNF236, VPS13A, NISCH, ANO8, TTC21A, LTO1, PLXNB1, FRS3, MRNIP, ZNF841, CENPT, PRDM15, THOC1, FAM193B, MAN2C1, PLXDC1, RBM5, TSNARE1, ANKRD10, CCDC116, TMED7-TICAM2, TCERG1, ARHGAP4, MSANTD2, NRN1L, CAPN3, LAMA5, SRSF11, DPP4, ZNF248, PTAFR, TNK2, SHC2, ZBTB40, GNRH1, TRIM45, STX16, FHIP2B, SETD1B, ZSCAN9, OGT, DDX51, ATAD2B, PLEKHG2, CCDC57, PPP1R12C, DOT1L, TIA1, PRICKLE4, PAN2, MEF2B, CDK5RAP3, IL11RA, CLDN15, MOK, LMBR1L, TAF1C, REM2, UCP3, D2HGDH, MZF1, CSAD, KCNK7, CEP135, CACNB1, UVSSA, NKTR, PTBP2, NPFF, ACIN1, ZNF276, ZNF682, RABL2A, LUC7L3, DNMT3B

Column: Supplementary_Data3.xlsx-KIRP-TF_ID; Supplementary_Data3.xlsx-KIRP-TF_Symbol
Caption: chosen. Subsequently, the genes relevant to RCC were retrieved through the DisGeNET database (https://www.disgenet.org/) (**Table SIII**)  Supporting Data
Genes (18): ERG, ESR1, SMARCC1, SMAD3, JUND, SP1, TAF1, EBF1, REST, SMARCC2, EP300, ELF1, CEBPB, STAT1, TCF12, ETS1, NFKB1, GABPA

Column: Supplementary_Data3.xlsx-KIRP-Gene_ID; Supplementary_Data3.xlsx-KIRP-Gene_Symbol
Caption: chosen. Subsequently, the genes relevant to RCC were retrieved through the DisGeNET database (https://www.disgenet.org/) (**Table SIII**)  Supporting Data
Genes (48): BTAF1, LRRC10B, SNRNP70, TNFSF9, SPACDR, TSEN2, DOP1A, GNA14, HECTD4, CSAD, ZSCAN23, ZBTB43, ZGRF1, NEK3, ZNF37A, EPHA3, NUPR1, PLS3, IDUA, GDF6, KNTC1, CBFA2T2, TNRC6A, DYNC2LI1, DDX55, ZMYM1, VAMP1, SF3B1, ACTA2, SLC7A7, PRPF38B, KRIT1, DYSF, SLC17A5, TSGA10, PIGL, HHIPL1, ATOX1, THSD1, OXR1, SACS, MMUT, DIP2A, MFSD1, DHX34, MFGE8, PHIP, ACVR2B
